Paper: PMC12493987 (part 1 of 2)
Source: Rummagene, which extracts columns of genes from supplementary tables. Genes are given as human symbols even where the study used another organism, and not in the table's order.

Column: OncolRes-33-62250.nxml-Table_3-Gene_names
Genes (5): ATF4, CYP19A1, DDIT3, GAPDH, XBP1

Column: OncolRes-33-62250-s002.xlsx-Supplementary_Table1-Supplementary_Table_1_ER_stress-related_genes_with_a_relevance_score_of_not_less_than_7_total_number_of_genes_1242
Genes (1242): ABCA1, ABCC1, ABCC6, ABCC8, ABCD1, ABCD4, ABCG1, ABL1, ACE, ACER1, ACER3, ACP1, ACSL3, ACTA1, ACTB, ACTG1, ADAMTS13, ADAMTSL1, ADCYAP1, ADIPOQ, ADRB2, AFG3L2, AGER, AGO1, AGPAT1, AGR2, AGR3, AGT, AGTR1, AHCYL1, AIFM1, AKAP6, AKAP9, AKR1B1, AKT1, ALB, ALDH3A2, ALG1, ALG13, ALG14, ALG2, ALPP, AMFR, ANK1, ANK2, ANKS4B, ANP32A, ANXA2, ANXA5, APAF1, APEX1, APOA1, APOB, APOE, APP, AQP11, AQP2, AQP8, AR, ARL6IP1, ARL6IP5, ARSA, ARSH, ARV1, ASNS, ASPH, ATF1, ATF2, ATF3, ATF4, ATF6, ATF6B, ATG14, ATG2A, ATG9A, ATL1, ATL2, ATL3, ATM, ATP13A1, ATP13A2, ATP1A1, ATP1A3, ATP2A1, ATP2A2, ATP2A3, ATP2C1, ATP7A, ATR, ATXN2, ATXN2L, ATXN3, AUP1, AVP, B2M, BACE1, BAD, BAG1, BAG3, BAG6, BAK1, BAX, BBC3, BCAP29, BCAP31, BCHE, BCL2, BCL2L1, BCL2L10, BCL2L11, BDNF, BECN1, BET1, BFAR, BGLAP, BID, BIRC2, BMP2, BNIP1, BOK, BRAF, BRCA1, BRCA2, BRSK2, BSCL2, BSG, BTRC, C2CD2L, C3orf52, C9orf72, CACNA1C, CACNA1S, CALHM1, CALM1, CALM2, CALM3, CALR, CALU, CAMK2B, CAMK2D, CAMK2G, CAMLG, CANT1, CANX, CAPN2, CAPN3, CASP1, CASP12, CASP2, CASP3, CASP4, CASP7, CASP8, CASP9, CASQ1, CASQ2, CASR, CAST, CAT, CAV1, CAV3, CBY1, CCDC47, CCDC88A, CCDC88B, CCL2, CCND1, CD36, CD4, CD74, CDC42, CDC50A, CDH1, CDIPT, CDK1, CDK2, CDK5, CDK5RAP3, CDKAL1, CDKN1A, CDKN2A, CDKN3, CDNF, CEBPA, CEBPB, CEMIP, CERS6, CERT1, CES1, CFLAR, CFTR, CGRRF1, CHEK1, CHERP, CIRBP, CISD2, CKAP4, CLCC1, CLCN1, CLGN, CLN3, CLN6, CLN8, CLPTM1L, CLU, CNIH4, CNR1, COL1A1, COL2A1, COL4A1, COLGALT1, COMP, COMT, COPA, COPB1, COPB2, COPE, COPG1, CP, CPQ, CPT2, CRAT, CREB1, CREB3, CREB3L1, CREB3L2, CREB3L3, CREB3L4, CREBBP, CREBRF, CRELD2, CRH, CRHR1, CRHR2, CRP, CRYAB, CSNK2A1, CSNK2B, CSTB, CTNNB1, CTSB, CTSD, CUL1, CUL3, CXCL8, CYB5A, CYB5R3, CYB5R4, CYBA, CYBB, CYCS, CYP17A1, CYP19A1, CYP1A1, CYP1A2, CYP1B1, CYP21A2, CYP2B6, CYP2C19, CYP2D6, CYP2E1, CYP3A4, CYP51A1, DAB2IP, DAD1, DAPK1, DAXX, DBH, DCSTAMP, DDIT3, DDOST, DDRGK1, DDX1, DDX3X, DELE1, DERL1, DERL2, DERL3, DGAT1, DHCR24, DHCR7, DHX9, DIPK1C, DMPK, DNAH8, DNAJA1, DNAJB1, DNAJB11, DNAJB12, DNAJB14, DNAJB2, DNAJB9, DNAJC10, DNAJC16, DNAJC3, DNM1L, DOLK, DPAGT1, DPM1, DPM2, DPM3, DRD2, DSG2, DSP, DSPP, DST, DUSP19, DYSF, E2F1, EBP, ECPAS, EDEM1, EDEM2, EDEM3, EDN1, EEF1A1, EEF1D, EEF2, EGF, EGFR, EGR1, EIF2A, EIF2AK1, EIF2AK2, EIF2AK3, EIF2AK4, EIF2B5, EIF2S1, EIF4E, EIF4G1, EIF5A, ELAVL1, ELN, ELOVL1, ELOVL2, ELOVL4, ELOVL5, ELOVL7, EMC1, EMC10, EMC2, EMC3, EMC4, EMC6, EMC7, EMC8, EMC9, EMD, ENTPD5, EOGT, EP300, EPHX1, EPM2A, EPO, ERAP1, ERAP2, ERBB2, ERGIC1, ERGIC2, ERGIC3, ERLEC1, ERLIN1, ERLIN2, ERMARD, ERMP1, ERN1, ERN2, ERO1A, ERO1B, ERP27, ERP29, ERP44, ESR1, ESYT1, ESYT2, ETFA, EZH2, F10, F2, F7, F8, F9, FAF2, FAM120A, FAM20C, FANCD2, FAS, FASLG, FBXO6, FGFR3, FICD, FITM2, FKBP10, FKBP14, FKBP1B, FKBP2, FKBP5, FKRP, FLNA, FLT3, FMR1, FN1, FOS, FOXO1, FOXO3, FOXRED2, FURIN, FUS, G3BP1, G3BP2, G6PC1, G6PC2, G6PC3, G6PD, GABARAP, GABARAPL1, GABARAPL2, GABRG2, GADD45A, GANAB, GAPDH, GBA1, GBA2, GBF1, GCH1, GCLC, GCN1, GDF15, GET1, GET3, GET4, GH1, GHRL, GJA1, GJB2, GLA, GLUD1, GOLGA2, GOLGB1, GOLPH3, GORASP1, GORASP2, GOSR1, GOSR2, GPAA1, GPAT3, GPER1, GPR37, GPX1, GPX7, GPX8, GRAMD1A, GRAMD1B, GRIA1, GRIN1, GRIN2A, GRIN2B, GRINA, GRP, GSK3B, GSR, GSTM1, GSTP1, GTF2I, H2AX, H6PD, HACD2, HACD3, HACL2, HADHA, HAX1, HCRT, HDAC6, HERPUD1, HERPUD2, HFE, HIF1A, HLA-A, HLA-B, HLA-C, HLA-DRB1, HM13, HMGB1, HMGCR, HMOX1, HMOX2, HNRNPA1, HP, HRAS, HRC, HSD11B1, HSD11B2, HSD17B10, HSD17B12, HSD17B2, HSF1, HSP90AA1, HSP90AB1, HSP90B1, HSPA13, HSPA1A, HSPA1B, HSPA1L, HSPA2, HSPA4, HSPA5, HSPA6, HSPA8, HSPA9, HSPB1, HSPB8, HSPD1, HSPG2, HTR1A, HTR2A, HTRA2, HTT, HUWE1, HYOU1, IAPP, ICAM1, ICMT, IER3IP1, IFNG, IGF1, IGF1R, IGF2BP1, IGF2BP2, IGF2BP3, IGFBP1, IKBKG, IL10, IL18, IL1A, IL1B, IL2, IL24, IL6, IMPDH2, INPP5K, INS, INSIG1, INSIG2, INSR, ITGB1, ITPR1, ITPR2, ITPR3, JAGN1, JAK2, JKAMP, JPH1, JPH2, JPH3, JPH4, JSRP1, JUN, KCNE1, KCNE2, KCNH2, KCNJ11, KCNJ2, KCNJ5, KCNMA1, KCNQ1, KDELR1, KDELR2, KDELR3, KDR, KDSR, KEAP1, KHSRP, KIF1C, KNG1, KPNA2, KPNB1, KRAS, KRT5, KRT8, KTN1, LACC1, LBR, LCN2, LDHA, LDLR, LEP, LGALS1, LGALS3, LMAN1, LMAN2, LMAN2L, LMBRD1, LMNA, LMNB1, LNPEP, LNPK, LONP1, LPCAT3, LPGAT1, LPIN1, LPL, LRP6, LRPAP1, LRRC59, LRRK2, MAN1A1, MAN1B1, MANF, MAOA, MAOB, MAP1LC3A, MAP1LC3B, MAP2K1, MAP2K3, MAP2K4, MAP2K6, MAP2K7, MAP3K20, MAP3K5, MAP3K7, MAPK1, MAPK10, MAPK13, MAPK14, MAPK3, MAPK8, MAPK8IP1, MAPK9, MAPKAP1, MAPKAPK2, MAPT, MARCHF6, MATN3, MBTPS1, MBTPS2, MCFD2, MCL1, MDM2, MECP2, MET, MFN2, MGAT2, MGST1, MIA2, MIA3, MICA, MICB, MIF, MLEC, MMGT1, MMP2, MMP9, MOGS, MOSPD2, MPO, MPPE1, MPZ, MR1, MSRA, MSRB1, MSRB3, MTDH, MTHFR, MTOR, MTTP, MUC1, MUC5AC, MX1, MYBPC3, MYC, MYDGF, MYH6, MYH7, MYOC, MZB1, NACA, NAMPT, NBAS, NCK1, NCK2, NCSTN, NDRG1, NDUFS4, NFE2L1, NFE2L2, NFKB1, NFYA, NGF, NGLY1, NHLRC1, NLRP1, NLRP3, NOD1, NOD2, NOL3, NOS1, NOS2, NOS3, NOTCH1, NOTCH2, NOTCH3, NOTCH4, NOX1, NOX4, NOX5, NPC1, NPHS2, NPLOC4, NPM1, NPPB, NPY, NQO1, NR1H2, NR1H3, NR3C1, NR3C2, NR4A1, NSF, NSFL1C, NUCLEOLIN, NUPR1, OAT, OLR1, OMA1, OPA1, ORAI1, ORMDL3, OS9, OSBP, OSBPL3, OSBPL5, OSBPL8, OXSR1, OXT, OXTR, P3H1, P3H4, P4HB, P4HTM, PABPC1, PACS2, PARK7, PARP1, PARP16, PCK1, PCNA, PCSK6, PCSK9, PDCD6, PDHA1, PDIA2, PDIA3, PDIA4, PDIA5, PDIA6, PDLIM1, PDZD8, PEMT, PHB1, PIEZO1, PIGA, PIGBOS1, PIGK, PIGN, PIGT, PIK3C3, PIK3CA, PIK3CG, PIK3R1, PINK1, PITPNB, PITPNM1, PKD1, PKD2, PKM, PLA2G4A, PLA2G4C, PLA2G6, PLCG1, PLEKHF2, PLN, PLOD1, PLOD2, PLOD3, PLP1, PMAIP1, PML, PMM2, PNKD, PNPLA6, POFUT1, POGLUT2, POMC, POMGNT2, POMT1, POMT2, PON1, PON2, POR, PPARA, PPARG, PPARGC1A, PPIB, PPM1L, PPP1CA, PPP1CB, PPP1CC, PPP1R10, PPP1R12A, PPP1R15A, PPP1R15B, PPP1R3A, PRDX1, PRDX2, PRDX3, PRDX4, PRDX5, PRDX6, PREB, PRKAA1, PRKAA2, PRKCA, PRKCD, PRKCSH, PRKD1, PRKDC, PRKN, PRKRA, PRL, PRNP, PROC, PSEN1, PSEN2, PSENEN, PSMA7, PSMD2, PSMD4, PTEN, PTGES3, PTGIS, PTGS1, PTGS2, PTK2, PTPA, PTPN1, PTPN11, PTPN2, PXN, QDPR, QRICH1, RAB10, RAB18, RAB1A, RAB1B, RAB2A, RAB3GAP1, RAB6A, RAC1, RACK1, RAD51, RARA, RBX1, RCN1, RCN2, REEP1, REEP4, REEP5, RELA, RER1, RET, RETREG1, RETREG2, RETREG3, RFT1, RHBDD1, RHBDF1, RHO, RHOA, RIC3, RINT1, RIPK1, RNF13, RNF139, RNF183, RNF185, RNF186, RNF19B, RNF5, RNFT1, ROCK1, RPA1, RPL10, RPL11, RPL18, RPL26, RPL27, RPL4, RPL5, RPL6, RPLP0, RPN1, RPN2, RPS2, RPS23, RPS27A, RPS3, RPS6, RPTOR, RRBP1, RSAD2, RTN1, RTN2, RTN3, RTN4, RUVBL2, RYR1, RYR2, RYR3, S100A1, SACM1L, SAMD8, SAR1A, SAR1B, SCAMP5, SCAP, SCAPER, SCARA3, SCD, SCFD1, SCN1A, SCN5A, SCP2, SCYL1, SCYL2, SDF2L1, SDHA, SDHB, SEC11A, SEC13, SEC16A, SEC22B, SEC23A, SEC23B, SEC23IP, SEC24A, SEC24B, SEC24C, SEC24D, SEC31A, SEC31B, SEC61A1, SEC61B, SEC61G, SEC62, SEC63, SEL1L, SELENOF, SELENOK, SELENON, SELENOS, SELP, SERP1, SERP2, SERPINA1, SERPINC1, SERPINE1, SERPINH1, SERPINI1, SESN2, SET, SFPQ, SFTPC, SGK1, SGPL1, SGPP1, SGPP2, SGTA, SHC1, SHH, SHISA5, SI, SIGMAR1, SIL1, SIRT1, SIRT2, SIRT3, SIRT6, SLC22A5, SLC2A1, SLC30A5, SLC35B1, SLC37A4, SLC39A14, SLC39A7, SLC6A3, SLC6A4, SLC8A1, SLN, SMPD1, SMPD4, SNCA, SNTA1, SOAT1, SOAT2, SOD1, SOD2, SOD3, SORT1, SP1, SPAST, SPCS1, SPCS2, SPCS3, SPPL2C, SPPL3, SPTLC1, SQSTM1, SRC, SREBF1, SREBF2, SRI, SRP14, SRP54, SRP68, SRP72, SRP9, SRPRA, SRPRB, SRXN1, SSR1, SSR2, SSR3, SSR4, STARD3, STARD3NL, STAT3, STAU1, STIM1, STIM2, STING1, STIP1, STK25, STK39, STT3A, STT3B, STUB1, STX17, STX18, STX5, SUMF2, SURF4, SVIP, SYNCRIP, SYVN1, TAB2, TAP1, TAP2, TAPBP, TARDBP, TBXAS1, TECR, TECRL, TERT, TEX2, TEX264, TF, TFEB, TFG, TFRC, TG, TGFB1, TGM2, TH, THBS1, THBS4, TIA1, TIAL1, TLR2, TLR3, TLR4, TLR9, TM4SF20, TM7SF2, TMBIM6, TMCC1, TMCO1, TMED1, TMED10, TMED2, TMED4, TMED7, TMED9, TMEM106C, TMEM117, TMEM208, TMEM214, TMEM238L, TMEM258, TMEM259, TMEM33, TMEM41B, TMEM43, TMEM67, TMTC3, TMX1, TMX2, TMX3, TNF, TNFRSF10B, TNFRSF1A, TNFSF10, TOR1A, TOR1AIP2, TOR1B, TP53, TRA, TRAF2, TRAF6, TRAM1, TRAP1, TRAPPC11, TRAPPC12, TRAPPC2, TRAPPC3, TRAPPC4, TRAPPC5, TRAPPC9, TRDN, TREX1, TRIB3, TRIM13, TRIM21, TRIP11, TRPA1, TRPC1, TRPM2, TRPM4, TRPV1, TRPV4, TSC2, TTF2, TTN, TTR, TUBA1B, TUBB, TUBB4A, TUG1, TUSC3, TXN, TXN2, TXNDC12, TXNDC5, TXNIP, TXNRD1, TYR, UBA1, UBA5, UBA52, UBAC2, UBB, UBC, UBE2D1, UBE2D2, UBE2D3, UBE2G2, UBE2J1, UBE2J2, UBE2K, UBE2N, UBL4A, UBQLN1, UBQLN2, UBQLN4, UBXN1, UBXN2B, UBXN4, UBXN8, UCHL1, UCP2, UFC1, UFD1, UFL1, UFM1, UGGT1, UGGT2, UGT1A1, UGT1A10, UGT1A3, UGT1A4, UGT1A6, UGT1A7, UGT1A8, UGT1A9, UMOD, UNC93B1, USE1, USO1, USP10, USP13, USP19, VAMP2, VAMP7, VAPA, VAPB, VCAM1, VCP, VCPIP1, VDAC1, VEGFA, VHL, VIM, VKORC1, VMA21, VMP1, VRK2, VWF, WFS1, WLS, XBP1, XDH, XIAP, XK, YBX1, YIF1A, YIF1B, YIPF5, YKT6, YTHDF1, YWHAE, YWHAQ, YWHAZ, YY1, ZC3H12A, ZDHHC2, ZDHHC4, ZDHHC6, ZFAND1, ZFAND2B, ZFYVE1, ZFYVE27, ZMPSTE24, ZW10

Column: OncolRes-33-62250-s002.xlsx-Supplementary_Table2-Supplementary_Table_2_intersectGenes_of_ER_stress-related_genes_TCGA-STAD_and_GSE84437; OncolRes-33-62250-s002.xlsx-Supplementary_Table3-Supplementary_Table_3_DEG_of_ER_related_genes_inTCGA-STAD
Genes (872): ABCA1, ABCC1, ABCC8, ABCD1, ABCD4, ABCG1, ACE, ACP1, ACSL3, ACTB, ACTG1, ADAMTSL1, ADCYAP1, ADIPOQ, ADRB2, AFG3L2, AGER, AGR2, AGR3, AGT, AGTR1, AIFM1, AKAP6, AKAP9, AKR1B1, AKT1, ALG1, ALG13, ALG14, ALG2, ALPP, ANK1, ANK2, ANKS4B, ANP32A, ANXA2, ANXA5, APAF1, APEX1, APOA1, APOB, APOE, APP, AQP11, AQP2, AR, ARL6IP1, ARL6IP5, ARSH, ARV1, ASNS, ASPH, ATF1, ATF2, ATF6, ATG2A, ATG9A, ATL3, ATM, ATP13A1, ATP13A2, ATP1A1, ATP2A1, ATP2A2, ATP2C1, ATP7A, ATR, ATXN2, ATXN2L, ATXN3, AUP1, B2M, BAD, BAG1, BAK1, BAX, BBC3, BCAP29, BCAP31, BCHE, BCL2, BCL2L1, BCL2L11, BDNF, BECN1, BET1, BFAR, BGLAP, BID, BIRC2, BMP2, BNIP1, BRAF, BRCA1, BRCA2, BRSK2, BSCL2, BSG, BTRC, C2CD2L, C3orf52, C9orf72, CACNA1S, CALM2, CALR, CALU, CAMK2B, CANT1, CANX, CAPN2, CAPN3, CASP1, CASP2, CASP3, CASP4, CASP7, CASP8, CASQ2, CBY1, CCDC47, CCDC88A, CCDC88B, CCND1, CD36, CD4, CD74, CDC42, CDC50A, CDH1, CDIPT, CDK2, CDK5, CDK5RAP3, CDKAL1, CDKN1A, CDKN2A, CDKN3, CEBPB, CES1, CFLAR, CFTR, CHEK1, CHERP, CISD2, CKAP4, CLCC1, CLCN1, CLGN, CLN3, CLN6, CLN8, CLPTM1L, CLU, CNIH4, CNR1, COL1A1, COL4A1, COMP, COMT, COPA, COPB1, COPB2, COPE, CP, CPT2, CREB1, CREB3L1, CREB3L4, CREBBP, CRELD2, CRP, CRYAB, CSNK2A1, CSNK2B, CSTB, CTNNB1, CTSB, CTSD, CUL1, CUL3, CYB5R4, CYBA, CYBB, CYCS, CYP19A1, CYP1A1, CYP21A2, CYP2B6, CYP2D6, CYP3A4, DAB2IP, DAD1, DAPK1, DAXX, DBH, DDIT3, DDOST, DDX1, DDX3X, DERL1, DERL2, DGAT1, DHCR24, DHCR7, DHX9, DMPK, DNAJA1, DNAJB1, DNAJB11, DNAJB12, DNAJB14, DNAJB2, DNAJC10, DNAJC16, DNAJC3, DNM1L, DOLK, DPAGT1, DPM1, DPM2, DPM3, DSG2, DSP, DSPP, DYSF, E2F1, EBP, EDEM1, EDEM2, EDEM3, EDN1, EEF1D, EIF2A, EIF2AK2, EIF2AK3, EIF2AK4, EIF2B5, EIF2S1, EIF4E, EIF4G1, EIF5A, ELAVL1, ELN, ELOVL1, ELOVL2, ELOVL7, EMD, EP300, EPHX1, EPO, ERAP1, ERBB2, ERGIC1, ERGIC2, ERGIC3, ERLIN1, ERLIN2, ERMP1, ERN1, ERN2, ERP27, ERP29, ETFA, EZH2, F10, F7, F9, FAM120A, FANCD2, FAS, FASLG, FBXO6, FGFR3, FICD, FKBP10, FKBP14, FKBP2, FKRP, FMR1, FN1, FOS, FOXO1, FOXO3, FOXRED2, FURIN, FUS, G3BP1, G3BP2, G6PC3, G6PD, GABARAP, GABARAPL1, GABARAPL2, GANAB, GAPDH, GBF1, GCH1, GCLC, GDF15, GHRL, GJB2, GLA, GLUD1, GOLGA2, GOLGB1, GOLPH3, GORASP1, GORASP2, GOSR1, GOSR2, GPAA1, GPX1, GRAMD1A, GRIA1, GRIN1, GRIN2A, GRINA, GSK3B, GSR, GSTM1, GSTP1, GTF2I, H6PD, HAX1, HCRT, HDAC6, HERPUD2, HFE, HIF1A, HLA-A, HLA-B, HLA-C, HLA-DRB1, HM13, HMGB1, HMGCR, HNRNPA1, HRAS, HSD11B2, HSD17B10, HSD17B12, HSF1, HSP90AA1, HSP90AB1, HSP90B1, HSPA1B, HSPA1L, HSPA2, HSPA4, HSPA5, HSPA6, HSPA8, HSPA9, HSPB8, HSPD1, HSPG2, HUWE1, HYOU1, ICAM1, ICMT, IER3IP1, IFNG, IGF1R, IGF2BP1, IGF2BP2, IGF2BP3, IGFBP1, IKBKG, IL10, IL18, IL1A, IL24, IMPDH2, INSIG1, INSIG2, INSR, ITGB1, ITPR2, ITPR3, JAK2, JPH1, JPH2, JPH3, JPH4, KCNE1, KCNE2, KCNH2, KCNJ11, KCNJ2, KCNMA1, KDELR1, KDELR2, KDELR3, KDR, KEAP1, KHSRP, KNG1, KPNA2, KPNB1, KRAS, KRT8, KTN1, LBR, LCN2, LDHA, LDLR, LGALS3, LMAN1, LMAN2, LMAN2L, LMNA, LMNB1, LONP1, LPGAT1, LRP6, LRPAP1, LRRC59, LRRK2, MAN1A1, MAN1B1, MAOA, MAOB, MAP1LC3B, MAP2K1, MAP2K3, MAP2K4, MAP2K6, MAP2K7, MAP3K5, MAP3K7, MAPK1, MAPK10, MAPK13, MAPK14, MAPK3, MAPK8, MAPK8IP1, MAPK9, MAPKAP1, MAPKAPK2, MAPT, MATN3, MBTPS1, MBTPS2, MCFD2, MCL1, MDM2, MECP2, MET, MGST1, MIA2, MIA3, MICA, MICB, MIF, MMP2, MMP9, MOSPD2, MPPE1, MPZ, MSRA, MSRB3, MTDH, MTHFR, MTTP, MUC1, MX1, MYBPC3, MYC, MYH6, MYOC, NACA, NAMPT, NCK1, NCSTN, NFE2L1, NFKB1, NFYA, NGLY1, NHLRC1, NLRP1, NLRP3, NOD1, NOD2, NOS1, NOS3, NOTCH1, NOTCH2, NOTCH3, NOTCH4, NOX1, NOX4, NPC1, NPLOC4, NPM1, NPY, NR1H3, NR3C2, NSF, NSFL1C, NUCLEOLIN, NUPR1, OLR1, OMA1, OPA1, ORAI1, ORMDL3, OS9, OSBP, OSBPL3, OSBPL8, OXSR1, OXT, OXTR, PABPC1, PACS2, PARK7, PARP1, PARP16, PCNA, PCSK6, PCSK9, PDCD6, PDHA1, PDIA3, PDIA4, PDIA5, PDIA6, PDLIM1, PDZD8, PEMT, PIGA, PIGK, PIGN, PIGT, PIK3C3, PIK3CA, PINK1, PITPNB, PITPNM1, PLA2G4A, PLA2G6, PLCG1, PLEKHF2, PLN, PLOD1, PLOD2, PLOD3, PLP1, PMAIP1, PML, PMM2, PNKD, PNPLA6, POFUT1, POMC, POMT1, POMT2, PON1, PON2, POR, PPARG, PPIB, PPP1CA, PPP1CC, PPP1R10, PPP1R15B, PRDX1, PRDX3, PRDX4, PREB, PRKAA1, PRKAA2, PRKCA, PRKCD, PRKCSH, PRKDC, PRKRA, PROC, PSEN1, PSEN2, PSENEN, PSMA7, PSMD2, PSMD4, PTEN, PTGES3, PTGIS, PTGS1, PTK2, PTPN1, PTPN11, PTPN2, PXN, QDPR, QRICH1, RAB10, RAB1A, RAB2A, RAB3GAP1, RAB6A, RAC1, RAD51, RARA, RBX1, RCN1, RCN2, REEP1, REEP4, REEP5, RELA, RER1, RFT1, RHBDD1, RHBDF1, RHO, RHOA, RIC3, RINT1, RIPK1, RNF13, RNF139, RNF183, RNF186, RNF19B, RNFT1, ROCK1, RPA1, RPL18, RPL4, RPL6, RPLP0, RPN1, RPN2, RPS2, RPS27A, RPS3, RRBP1, RSAD2, RTN1, RTN2, RTN3, RUVBL2, S100A1, SACM1L, SAMD8, SAR1A, SCAP, SCARA3, SCD, SCFD1, SCN1A, SCYL1, SCYL2, SDF2L1, SDHA, SDHB, SEC11A, SEC16A, SEC22B, SEC23B, SEC23IP, SEC24A, SEC24B, SEC24C, SEC24D, SEC31A, SEC31B, SEC61A1, SEC61B, SEC61G, SEC62, SEC63, SEL1L, SERP1, SERP2, SERPINA1, SERPINE1, SERPINH1, SET, SFPQ, SFTPC, SGPL1, SGPP1, SGPP2, SGTA, SHC1, SHH, SHISA5, SIL1, SIRT1, SIRT3, SIRT6, SLC22A5, SLC2A1, SLC30A5, SLC35B1, SLC37A4, SLC39A14, SLC39A7, SLC6A3, SLC6A4, SLN, SMPD1, SMPD4, SNTA1, SOAT1, SOD1, SOD2, SOD3, SORT1, SP1, SPAST, SPCS1, SPCS2, SPCS3, SPPL3, SPTLC1, SQSTM1, SRC, SREBF1, SREBF2, SRI, SRP54, SRP68, SRP72, SRP9, SRPRB, SSR1, SSR2, SSR3, STARD3, STARD3NL, STAT3, STAU1, STIM2, STIP1, STK25, STK39, STT3A, STT3B, STX17, STX18, STX5, SUMF2, SURF4, SYNCRIP, SYVN1, TAP1, TAP2, TAPBP, TARDBP, TBXAS1, TERT, TEX2, TEX264, TFG, TFRC, TG, TGFB1, TGM2, THBS1, TIA1, TIAL1, TLR2, TLR3, TLR4, TM4SF20, TMCC1, TMCO1, TMED1, TMED10, TMED2, TMED4, TMED7, TMED9, TMEM106C, TMEM33, TMEM41B, TMEM43, TMEM67, TMTC3, TNF, TNFRSF10B, TNFSF10, TOR1A, TOR1AIP2, TOR1B, TP53, TRAF2, TRAF6, TRAM1, TRAP1, TRAPPC2, TRAPPC3, TRAPPC4, TRAPPC5, TRIB3, TRIM13, TRIM21, TRIP11, TRPM2, TRPM4, TRPV1, TRPV4, TTF2, TTN, TTR, TUBA1B, TUBB, TUG1, TXN, TXNDC12, TXNDC5, TXNIP, TXNRD1, TYR, UBA52, UBAC2, UBB, UBE2D1, UBE2D2, UBE2D3, UBE2G2, UBE2J2, UBE2N, UBL4A, UBQLN1, UBQLN2, UBQLN4, UCP2, UFC1, UFM1, UGT1A10, UNC93B1, USO1, USP10, USP13, USP19, VAMP2, VAMP7, VAPA, VAPB, VCAM1, VCP, VCPIP1, VDAC1, VEGFA, VHL, VIM, VKORC1, VRK2, VWF, XBP1, YBX1, YIF1A, YIF1B, YIPF5, YKT6, YTHDF1, YWHAE, YWHAQ, YWHAZ, YY1, ZC3H12A, ZDHHC2, ZDHHC4, ZDHHC6, ZFAND1, ZFYVE27, ZMPSTE24, ZW10

Column: OncolRes-33-62250-s002.xlsx-Supplementary_Table4-Supplementary_Table_4_unicox_analyse_of_TCGA-STAD
Genes (65): ABCA1, ABCG1, ADCYAP1, AGT, AGTR1, AKR1B1, ANXA5, APOA1, BCHE, BFAR, CALM2, CALU, CASQ2, CD36, CKAP4, CLGN, CNIH4, COL1A1, COL4A1, CP, CRYAB, CYP19A1, DAB2IP, DYSF, ELN, ELOVL2, EZH2, F9, FKBP10, FN1, GABARAPL1, GABARAPL2, GRIA1, HSPB8, IGFBP1, IL1A, JPH4, MAP1LC3B, MAPK10, MATN3, MMP2, MSRB3, MTTP, NOS1, NOS3, NOX4, PLN, PLOD2, PLP1, PON1, PROC, PTGIS, RHO, SEC61G, SERPINE1, SMPD1, SOAT1, SRI, TGFB1, THBS1, VHL, VIM, VWF, ZDHHC2, ZFYVE27

Column: OncolRes-33-62250-s002.xlsx-Supplementary_Table5-Supplementary_Table_5_cutff_value_and_risk_gene_coel_value
Genes (5): ADCYAP1, AKR1B1, CYP19A1, MATN3, SERPINE1

Column: OncolRes-33-62250-s002.xlsx-Supplementary_Table_8-Supplementary_Table_8_different_expression_genes_of_risk_high-low_group
Genes (666): A2M, AARD, ABCA6, ABCA8, ABCA9, ABCC9, ACKR3, ACTA1, ACTN2, ADAM12, ADAMTS1, ADAMTS10, ADAMTS12, ADAMTS16, ADAMTS2, ADAMTS4, ADAMTS5, ADAMTS7, ADAMTSL1, ADCYAP1, ADGRA2, ADGRD1, ADH1B, ADIPOQ, ADORA3, ADRA1B, AEBP1, AGTR1, AHSG, AKAP12, AKR1B1, AKT3, ALDH1A3, ALKAL1, ALOX5AP, ALPL, ANGPTL2, ANKRD1, ANOS1, ANTXR1, ANXA8, ANXA8L1, AOX1, APBA2, APCDD1L, APOB, APOD, AQP9, ARHGAP20, ARHGAP28, ARHGAP31, ARMH4, ARSI, ART5, ASGR2, ATP8B2, AVPR1A, AVPR2, AXL, AZU1, B4GALNT1, BCAT1, BGN, BHLHE22, BICC1, BIRC7, BMP6, BNIPL, BOC, BRSK1, C11orf96, C1QTNF3, C1R, C1S, C3, C3orf80, C5AR1, C5orf46, C6orf15, C7, CADM1, CADM3, CALCA, CALHM5, CCDC184, CCDC8, CCDC80, CCL13, CCL23, CCL3, CCL7, CCN1, CCN2, CCN4, CCN5, CD109, CD163, CD177, CD248, CD300C, CD300E, CD33, CD36, CD70, CD79B, CD93, CDH11, CDH19, CDH2, CDO1, CERCAM, CGB5, CHL1, CHRD, CHRDL1, CHRDL2, CHST1, CHST11, CHST13, CHST3, CHSY3, CILP, CILP2, CLDN11, CLDN6, CLEC11A, CLEC2L, CLEC4E, CLEC5A, CLSTN2, CMA1, CMTM3, CNTN4, CNTNAP1, COL10A1, COL11A1, COL12A1, COL14A1, COL16A1, COL18A1, COL1A1, COL1A2, COL26A1, COL2A1, COL3A1, COL4A2, COL5A1, COL5A2, COL6A1, COL6A2, COL6A3, COL7A1, COL8A1, COL8A2, COLEC12, CORIN, CORO2B, CPAMD8, CPE, CPM, CPXM1, CRISPLD1, CRISPLD2, CRP, CSDC2, CSF1R, CSF2, CST1, CST2, CST6, CTHRC1, CTNND2, CTSG, CTSK, CXCL12, CXCL6, CXCL8, CYGB, CYP1B1, CYP24A1, CYP7B1, CYS1, CYTL1, DACT1, DCHS1, DCLK1, DCN, DDR2, DEPP1, DIRAS1, DKK1, DKK2, DLC1, DLL3, DNER, DOK5, DPEP3, DPYSL3, DUSP1, DUSP9, DZIP1, EBF2, EDARADD, EDNRA, EFEMP1, EFEMP2, EFNB3, EGFLAM, EGR3, ELANE, ELN, ELOVL2, EMILIN1, EPB41L3, EPYC, EREG, EVC, EVC2, EZHIP, F13A1, F2R, F2RL3, FABP4, FAM124B, FAM167A, FAM171A2, FAM180A, FAM20A, FAP, FAT4, FBLN1, FBLN2, FBLN5, FBLN7, FBN1, FBN2, FBXL7, FCER1A, FCN1, FCRLB, FGD1, FGF1, FGF19, FGF2, FGF7, FGFR1, FGL1, FHL5, FIBIN, FLRT2, FMO1, FN1, FNDC1, FOLR2, FOSB, FOXC2, FOXS1, FPR1, FPR2, FSTL1, FZD2, G0S2, GALNT15, GALNT16, GAS1, GAS7, GASK1A, GEM, GFPT2, GFRA3, GGT5, GHR, GLI1, GLI2, GLI3, GLIPR1, GLIS1, GLIS2, GLP2R, GLT8D2, GPC3, GPC6, GPIHBP1, GPR162, GPR68, GPR84, GPX3, GPX7, GPX8, GREB1, GREB1L, GREM1, GRP, GTSF1, GUCY1A1, GUCY1A2, GXYLT2, HAMP, HAS1, HAS2, HEG1, HEYL, HGF, HHIPL1, HIC1, HMCN1, HOXA9, HP, HPGDS, HPN, HRC, HS3ST2, HS3ST3A1, HSD11B1, HSD17B14, HTR3A, HTRA3, IGF1, IGF2BP1, IGFBP3, IGFBP5, IGFBP6, IGLL1, IGLON5, IGSF21, IL11, IL1A, IL1R1, IL24, IL6, IL7R, INHBA, IQCJ-SCHIP1, ISLR, ISLR2, ISM1, ITGA11, ITGBL1, JAM3, KCNC3, KCNE4, KCNG1, KCNK2, KCNK3, KCNN3, KIAA1755, KIF1A, KIRREL1, KLK5, KRT17, KRT81, LAMA1, LAMA2, LAMC1, LAMC3, LAMP5, LAPTM5, LBH, LCN1, LHFPL6, LMCD1, LOX, LOXL1, LOXL4, LRFN1, LRRC15, LRRC17, LRRC32, LRRN1, LRRN2, LRRN4CL, LSAMP, LTBP1, LTBP2, LUM, LYVE1, LZTS1, MAP2, MATN3, MCEMP1, MEDAG, MEIS3, MEOX2, MFAP2, MFAP5, MGP, MKX, MMP1, MMP11, MMP13, MMP14, MMP16, MMP17, MMP19, MMP2, MMP23B, MMRN1, MN1, MPDZ, MPO, MPZ, MRAS, MRC2, MS4A4A, MSC, MXRA8, MYH10, NACAD, NCAM1, NDN, NDNF, NEFH, NGF, NGFR, NID2, NKAIN4, NLGN4X, NLGN4Y, NLRP3, NMNAT2, NNAT, NNMT, NOG, NOTCH3, NOX1, NOX4, NPR1, NPR3, NPTX2, NPY1R, NR4A3, NRK, NRP2, NRXN2, NTM, NTNG2, NUDT11, OGN, OLFML1, OLFML2B, OLFML3, OLR1, OMD, OSCAR, OSM, OSR1, OXTR, P2RY8, P4HA3, PAEP, PALM, PANX2, PAPPA, PAPPA2, PCDHB5, PCDHGA12, PCDHGB6, PCDHGB7, PCOLCE, PCOLCE2, PCSK1, PDE1A, PDE1B, PDGFRA, PDGFRB, PDGFRL, PDPN, PENK, PHLDB1, PHLDB2, PI15, PI16, PIEZO2, PILRA, PLAAT5, PLAU, PLCXD3, PLD4, PLPP4, PLPP7, PLPPR4, PLTP, PLXDC2, PLXNA4, PNMA8A, PODN, PODNL1, POMC, POSTN, PRAME, PRELP, PRG4, PRICKLE1, PRKD1, PRND, PRR16, PRRX1, PRTN3, PTGER1, PTGER3, PTGFR, PTGIS, PTH1R, PTHLH, PTPRN, PTX3, PXDN, RAB31, RAB3B, RAB3IL1, RARRES2, RASD1, RASL12, RASSF8, RBP1, RBP4, RECK, RELN, RETN, RGS1, RGS13, RGS4, RGS7BP, RIMS4, RNASE2, RND2, RNF144A, ROR2, RSPO1, RSPO3, RTL1, RTN4RL2, SALL2, SCARF2, SCGB3A1, SCN7A, SCTR, SCUBE3, SELE, SEMA5B, SEMA6B, SEMA7A, SERPINA3, SERPINA5, SERPINA9, SERPIND1, SERPINE1, SERPINF1, SERPING1, SEZ6, SFRP1, SFRP2, SFRP4, SFTPB, SGCD, SH3RF3, SIGLEC10, SIGLEC7, SIRPB2, SLA, SLAMF8, SLC11A1, SLC18A2, SLC22A17, SLC24A3, SLC2A3, SLC38A4, SLC7A10, SLC7A2, SLIT2, SLIT3, SMIM38, SMO, SMTNL2, SNAI2, SNCG, SORCS2, SPARC, SPOCK1, SPON1, SPON2, SPP1, SRPX, SRPX2, ST6GALNAC5, STAB1, STMN2, SUCNR1, SUGCT, SULF1, SULT1C4, SUSD5, SV2A, SVEP1, SYDE1, SYN2, SYNDIG1, TAFA5, TAMALIN, TBX1, TCF15, TENM3, TENM4, TF, TFPI2, TGFB2, TGFB3, THBS1, THBS2, THBS4, THPO, THSD7A, THY1, TIE1, TIMP2, TIMP3, TIMP4, TIPE3, TMEM119, TMEM121, TMEM130, TMEM200B, TMEM255A, TMEM278, TMTC1, TNFAIP6, TNFSF18, TNFSF4, TNN, TRABD2B, TREM1, TREM2, TRO, TSHZ3, TSPAN11, TSPAN9, TUB, TUBA3C, TUBB4A, TUSC3, TWIST1, TWIST2, UCHL1, UCN2, UTS2R, VASN, VCAN, VEGFD, VGLL1, VGLL3, VIP, VSIG4, VSTM2L, VSTM4, VTN, VWCE, WASF3, WDR86, WIF1, WNT2, WNT6, ZCCHC24, ZFP92, ZNF469, ZNF521, ZNF853
